Paper: PMC10770529
Source: Rummagene, which extracts columns of genes from supplementary tables. Genes are given as human symbols even where the study used another organism, and not in the table's order.

Column: mmc2.xlsx-Sheet3-Symbol
Caption: of characteristic genes of CXCL8+ inflammatory monocytes in atherosclerotic plaques identified by difference analysis (**Table S9**)  Table S9. Gene set for CXCL8+ inflammatory monocytes, related to Figure 7
Genes (141): ABHD5 ACSL1 ADGRE5 AGTRAP AHNAK AP1S2 APOBEC3A ARL5B BCL2A1 BCL6 C19orf38 C5AR1 CCNL1 CD36 CD48 CD55 CDA CDC42EP3 CFP CHD1 CLEC12A CLEC4E COTL1 CPPED1 CRIP1 CSF3R CSRNP1 CSTA CTSS CYBB CYP1B1 DMXL2 DPYD EHD1 EIF4A3 EVI2B FBXL5 FCN1 FGL2 FGR FKBP5 FPR1 GCA HCAR2 HCAR3 HCK IL17RA IL1B IL1RN IRAK3 IRF1 IRS2 IVNS1ABP JAML JMJD1C JUNB KDM6B LILRA5 LILRB2 LILRB3 LIMD2 LRG1 LRRFIP1 LRRK2 LST1 LTA4H LYN LYST LYZ MAP2K3 MAP3K3 MCEMP1 MCL1 MEFV MEGF9 MIDN MNDA MPEG1 MX2 MXD1 MYO1F NAF1 NAIP NAMPT NCF1 NCF2 NFE2 NFIL3 NFKBIA NFKBIZ NLRP3 NR4A3 NRGN NSUN6 PABPC1 PGD PLAUR PLBD1 PLEK PNPLA8 POU2F2 PPIF PRAM1 PTPRE PTX3 PURB RBP7 RETN RILPL2 RIPOR2 RXRA S100A12 S100A4 S100A6 S100A8 S100A9 SELL SERPINA1 SERPINB1 SLC11A1 SLC24A4 SLC2A3 SOCS3 SOD2 STX11 STXBP2 TAGAP TALDO1 TKT TNFAIP2 TNFAIP3 TNFRSF1B TNFSF10 TRIB1 TSPO USP15 VCAN VSIR WARS1 ZFAND5 ZFP36
